Paper: PMC11511846 (part 2 of 4)
Gene lists read by software from the paper's tables and supplementary files (Rummagene). Names were converted to human gene symbols, whatever the organism studied; row order is not kept.

Column: 42003_2024_7078_MOESM3_ESM.xlsx-ST15-Unnamed_6
Genes (2361): AAAS, AAGAB, AARS1, AARS2, AASS, ABAT, ABCA1, ABCA12, ABCA13, ABCA3, ABCA4, ABCB11, ABCB4, ABCB6, ABCC1, ABCC2, ABCC6, ABCC8, ABCC9, ABCD1, ABHD12, ABHD5, ABL1, ACAD8, ACAD9, ACADM, ACADS, ACADSB, ACADVL, ACAN, ACAT1, ACER3, ACKR1, ACO2, ACOX1, ACP5, ACSF3, ACSL4, ACSS2, ACTA1, ACTA2, ACTB, ACTC1, ACTG1, ACTG2, ACTL6B, ACTN1, ACTN2, ACTN4, ACVR1, ACVRL1, ADA, ADA2, ADAM17, ADAM9, ADAMTS13, ADAMTS18, ADAMTS2, ADAMTS3, ADAMTSL2, ADAR, ADARB1, ADCY5, ADCY6, ADD1, ADGRG1, ADGRV1, ADPRS, ADSL, ADSS1, AEBP1, AFF4, AFG2A, AFG2B, AFG3L2, AFP, AGA, AGBL5, AGK, AGL, AGO2, AGPAT2, AGRN, AGTPBP1, AGXT, AHCY, AHDC1, AHI1, AICDA, AIFM1, AIP, AIPL1, AIRE, AK1, AK2, AK7, AKR1C2, AKT1, AKT2, AKT3, ALAS2, ALB, ALDH18A1, ALDH1A3, ALDH1B1, ALDH3A2, ALDH5A1, ALDH7A1, ALDOA, ALDOB, ALG1, ALG11, ALG12, ALG3, ALG6, ALG8, ALG9, ALK, ALMS1, ALOX12B, ALOXE3, ALPL, ALS2, ALX3, AMACR, AMD1, AMPD2, AMT, ANG, ANGPTL3, ANK1, ANK2, ANKH, ANKRD11, ANKRD26, ANO10, ANO3, ANO5, ANOS1, ANTXR1, ANTXR2, AP1B1, AP1S1, AP1S2, AP4B1, AP4M1, AP4S1, APC, APC2, APOA1, APOB, APOC2, APOC3, APOE, APOH, APP, APRT, APTX, AQP2, AQP5, AR, ARCN1, ARF1, ARFGEF1, ARG1, ARHGAP26, ARHGEF18, ARID1A, ARID1B, ARL13B, ARL6, ARMC5, ARR3, ARSA, ARSB, ARX, ASAH1, ASCC1, ASH2L, ASL, ASNS, ASPA, ASPM, ASPRV1, ASS1, ATF6, ATIC, ATL1, ATL3, ATM, ATN1, ATP1A1, ATP1A2, ATP1A3, ATP2A2, ATP2C1, ATP5F1A, ATP5F1E, ATP5PO, ATP6AP1, ATP6AP2, ATP6V0A2, ATP6V1A, ATP6V1B1, ATP6V1E1, ATP7A, ATP7B, ATP8A2, ATP8B1, ATPAF2, ATR, ATRX, AUH, AURKC, AVP, AVPR2, AXIN2, B2M, B3GALNT2, B3GALT6, B4GALNT1, B4GALT7, B9D1, B9D2, BAAT, BAG3, BAP1, BARD1, BBS1, BBS10, BBS12, BBS2, BBS4, BBS5, BBS7, BBS9, BCAP31, BCHE, BCKDHA, BCKDHB, BCL11A, BCORL1, BCS1L, BEST1, BFSP1, BGN, BHLHA9, BICD2, BIN1, BLK, BLM, BLTP1, BMP1, BMP15, BMPR1A, BMPR1B, BMPR2, BNC2, BRAF, BRAT1, BRCA1, BRCA2, BRIP1, BRPF1, BSCL2, BTD, BTK, BUB1B, C12orf57, C1GALT1C1, C1R, C1S, C3, C5, C7, CA2, CA5A, CA8, CABP4, CACNA1A, CACNA1C, CACNA1E, CACNA1F, CACNA1G, CACNA1H, CACNA1S, CACNA2D2, CACNG7, CALM1, CALM2, CALM3, CAMK2A, CAMK2B, CAMTA1, CANT1, CAPN3, CAPN5, CAPZA2, CARD11, CARD14, CASK, CASQ1, CASQ2, CASR, CAV3, CBL, CBS, CC2D2A, CCDC134, CCDC174, CCDC22, CCDC39, CCDC40, CCL2, CCM2, CCN6, CCND2, CCNF, CCNO, CCPG1, CD207, CD36, CD3E, CD3G, CD40, CD40LG, CD79A, CDAN1, CDC42, CDC42BPB, CDC45, CDC73, CDH1, CDH2, CDH23, CDHR1, CDIN1, CDK13, CDK19, CDK8, CDKL5, CDKN1C, CDKN2A, CDON, CDX2, CEACAM16, CELSR2, CENPE, CEP104, CEP120, CEP135, CEP164, CEP250, CEP290, CEP41, CEP55, CEP57, CEP78, CEP83, CEP85L, CEP97, CERKL, CERS3, CERT1, CFAP300, CFAP410, CFAP418, CFAP47, CFAP53, CFH, CFI, CFTR, CHAT, CHD2, CHD3, CHD4, CHD7, CHD8, CHEK2, CHKB, CHM, CHN1, CHRNA1, CHRNA3, CHRNA4, CHRNB1, CHRNB2, CHRND, CHRNE, CHST14, CHST3, CHST6, CIB2, CIC, CIITA, CIT, CKAP2L, CLASP1, CLCF1, CLCN1, CLCN3, CLCN4, CLCN5, CLCN6, CLCN7, CLCNKB, CLDN10, CLDN16, CLDN19, CLGN, CLN3, CLN5, CLN6, CLN8, CLPB, CLPP, CLRN1, CNGA1, CNGA3, CNGB1, CNGB3, CNNM2, CNNM4, CNOT9, CNP, CNTN2, CNTNAP1, COA3, COA7, COCH, COG5, COG6, COG7, COL10A1, COL11A1, COL12A1, COL13A1, COL17A1, COL18A1, COL1A1, COL1A2, COL27A1, COL2A1, COL3A1, COL4A1, COL4A3, COL4A4, COL4A5, COL5A1, COL5A2, COL6A1, COL6A2, COL6A3, COL6A6, COL7A1, COL9A2, COL9A3, COLEC11, COLGALT1, COLQ, COMP, COPA, COQ2, COQ4, COQ8A, COQ8B, CORIN, COX10, COX15, COX6A2, CP, CPA6, CPAMD8, CPLANE1, CPOX, CPS1, CPSF1, CPT1A, CPT2, CRAT, CRB1, CREBBP, CRPPA, CRX, CRYAB, CRYBA4, CRYBB1, CRYBB2, CRYBB3, CRYGD, CSF1R, CSF3R, CSGALNACT1, CSNK1D, CSNK2A1, CSNK2B, CSTB, CTC1, CTCF, CTLA4, CTNNA1, CTNNB1, CTNND1, CTNND2, CTNS, CTRC, CTSA, CTSC, CTSD, CTSF, CTSK, CTU2, CUBN, CUL2, CUL3, CUL7, CWF19L1, CYB5A, CYB5R3, CYBA, CYBB, CYCS, CYFIP2, CYLD, CYP11A1, CYP11B1, CYP11B2, CYP17A1, CYP19A1, CYP1B1, CYP21A2, CYP24A1, CYP26B1, CYP27A1, CYP2R1, CYP4F22, CYP4V2, CYP7B1, D2HGDH, DARS1, DARS2, DBH, DBT, DCC, DCLRE1C, DCPS, DCTN1, DCX, DDC, DDR2, DDX11, DDX3X, DDX54, DDX6, DEAF1, DEGS1, DEPDC5, DES, DGAT1, DGKE, DGUOK, DHCR7, DHDDS, DHFR, DHH, DHTKD1, DHX30, DHX34, DHX37, DICER1, DKC1, DLAT, DLC1, DLD, DLG4, DLL4, DMD, DMGDH, DMP1, DNA2, DNAAF3, DNAAF5, DNAH11, DNAH5, DNAH7, DNAH8, DNAI1, DNAJB11, DNAJB2, DNAJB6, DNAJC21, DNAJC30, DNAJC6, DNAL1, DNAL4, DNASE1L1, DNM1, DNM1L, DNM2, DNMT1, DNMT3A, DNMT3B, DOCK3, DOCK7, DOCK8, DOLK, DONSON, DPAGT1, DPF2, DPH1, DPM1, DPM2, DPM3, DPPA2, DPYS, DRAM2, DSE, DSG2, DSG4, DSP, DTNA, DUOX2, DUSP6, DVL3, DYM, DYNC1H1, DYNC1I2, DYNC2H1, DYNC2I2, DYNC2LI1, DYRK1A, DYSF, EARS2, EBF3, EBP, ECEL1, ECHDC1, ECHS1, EDA, EDAR, EDARADD, EDC3, EDN1, EDN3, EDNRB, EEF1A2, EFEMP1, EFEMP2, EFNB1, EFTUD2, EGFR, EGLN1, EGR2, EHMT1, EIF2B1, EIF2B2, EIF2B3, EIF2B4, EIF2B5, EIF2S3, EIF4A3, ELAC2, ELANE, ELMOD3, ELN, ELOVL4, ELP1, ELP2, EMC1, EMD, EMG1, EML1, ENG, ENTPD5, EOGT, EP300, EPAS1, EPB41, EPCAM, EPG5, EPHB4, EPM2A, EPRS1, ERBB2, ERBB3, ERCC1, ERCC2, ERCC3, ERCC4, ERCC5, ERCC6, ERCC8, ERF, ERLEC1, ERLIN1, ERLIN2, ESCO2, ESR1, ESR2, ETFDH, ETHE1, ETV6, EVC, EVC2, EXOC4, EXOC7, EXT1, EXT2, EXTL3, EYA1, EYA4, EYS, EZH2, F10, F11, F13A1, F2, F5, F7, F8, F9, FA2H, FAH, FAM111A, FAM111B, FAM161A, FAM186B, FAM20A, FAM20C, FANCA, FANCB, FANCC, FANCD2, FANCE, FANCG, FANCI, FANCL, FANCM, FARS2, FARSA, FARSB, FAS, FASTKD2, FAT1, FBLN5, FBN1, FBN2, FBXL4, FBXO11, FBXO38, FDXR, FECH, FERMT1, FERMT3, FGA, FGB, FGD1, FGF10, FGF17, FGF23, FGF3, FGF5, FGF8, FGF9, FGFR1, FGFR2, FGFR3, FGFR4, FGG, FH, FHL1, FIG4, FITM2, FKBP10, FKRP, FKTN, FLCN, FLI1, FLNA, FLNB, FLNC, FLRT3, FLT3, FLT4, FLVCR1, FLVCR2, FMNL2, FMO3, FMR1, FN1, FOXE3, FOXF1, FOXG1, FOXH1, FOXL2, FOXP1, FOXP2, FOXP3, FOXRED1, FREM2, FRMD7, FRMPD4, FRRS1L, FSHB, FSHR, FTL, FUS, FXN, FYCO1, FZD4, G6PC1, G6PC3, G6PD, GAA, GABRA1, GABRA2, GABRA3, GABRB1, GABRB2, GABRB3, GABRG2, GALC, GALE, GALK1, GALNS, GALNT2, GALT, GAMT, GAN, GANAB, GARNL3, GARS1, GATA1, GATA2, GATA3, GATA4, GATA5, GATA6, GATAD1, GATAD2B, GATM, GBA1, GBE1, GCDH, GCH1, GCK, GCM2, GCNT2, GCSH, GDAP1, GDF2, GDF3, GDF5, GDI1, GEMIN4, GET4, GFAP, GFI1, GFI1B, GFM1, GFM2, GFPT1, GGCX, GH1, GHR, GHRHR, GIGYF2, GJA1, GJA3, GJA8, GJB1, GJB2, GJB3, GJB4, GJC2, GK, GLA, GLB1, GLDC, GLDN, GLE1, GLIS2, GLRA1, GLRX5, GLUD1, GM2A, GMNN, GMPPB, GNAL, GNAO1, GNAS, GNAT1, GNAT2, GNB1, GNB4, GNB5, GNE, GNMT, GNPTAB, GNPTG, GNRHR, GNS, GOSR2, GP1BA, GP1BB, GP9, GPAA1, GPD2, GPHN, GPI, GPR143, GPR179, GPR68, GPT2, GREB1L, GRHL2, GRHPR, GRIA2, GRIA3, GRIA4, GRIN1, GRIN2A, GRIN2B, GRK1, GRM1, GRM6, GRM7, GRN, GRXCR1, GSDME, GSS, GTF2H5, GTPBP3, GUCA1A, GUCY2C, GUCY2D, GUSB, GYS1, GYS2, H3C11, HADHA, HADHB, HARS2, HAVCR2, HAX1, HBA1, HBA2, HBB, HBD, HBG2, HCFC1, HCN1, HDAC1, HDAC3, HDAC8, HEATR5B, HECW2, HELZ, HEPACAM, HERC2, HES7, HESX1, HEXA, HEXB, HFE, HGD, HGSNAT, HHAT, HIBCH, HIKESHI, HINT1, HJV, HK1, HLCS, HMBS, HMGCL, HMGCS2, HNF1A, HNF1B, HNF4A, HNMT, HNRNPA1, HNRNPH2, HNRNPK, HNRNPU, HOGA1, HOXC13, HOXD13, HPD, HPDL, HPRT1, HPS1, HPS3, HPS5, HPS6, HR, HRAS, HS2ST1, HSD11B2, HSD17B10, HSD17B3, HSD17B4, HSF4, HSPB1, HSPB8, HSPD1, HSPG2, HTRA1, HUWE1, HYCC1, HYOU1, IARS1, IARS2, IBA57, ICOS, IDH2, IDH3A, IDH3B, IDS, IDUA, IER3IP1, IFIH1, IFNGR1, IFNGR2, IFT122, IFT140, IFT172, IFT43, IFT52, IFT56, IFT57, IFT80, IFT81, IGF1R, IGF2, IGFALS, IGHMBP2, IGSF1, IHH, IKBKG, IKZF1, IKZF5, IL10, IL17RA, IL2RA, IL2RG, IL36RN, IL4R, IL6ST, IL7R, IMPDH1, INF2, ING1, INO80, INPP5E, INPP5K, INS, INSR, INTS1, INTS8, INVS, IQSEC2, IRF1, IRF2BPL, IRF6, IRF8, ISCA2, ITGA2B, ITGA4, ITGA8, ITGB2, ITGB3, ITGB4, ITPA, ITPR1, IVD, IYD, JAG1, JAGN1, JAK3, JAM2, JAM3, JMJD1C, KANK2, KANSL1, KARS1, KAT6A, KAT6B, KAT8, KATNB1, KATNIP, KCNA1, KCNA2, KCNA5, KCNB1, KCNC1, KCNC3, KCND3, KCNE1, KCNE2, KCNF1, KCNH1, KCNH2, KCNJ10, KCNJ11, KCNJ18, KCNJ2, KCNJ5, KCNK3, KCNMA1, KCNN2, KCNQ1, KCNQ2, KCNQ3, KCNQ4, KCNT1, KCNV2, KDM1A, KDM3B, KDM4B, KDM5C, KDM6A, KERA, KHDC3L, KIAA0586, KIF11, KIF14, KIF1A, KIF21A, KIF5A, KIF5B, KIF7, KISS1R, KIT, KITLG, KIZ, KL, KLF6, KLHL24, KLHL3, KLHL7, KMT2A, KMT2B, KMT2D, KMT5B, KNL1, KRAS, KREMEN1, KRIT1, KRT1, KRT10, KRT12, KRT13, KRT14, KRT16, KRT17, KRT2, KRT25, KRT5, KRT6A, KRT86, KRT9, L1CAM, L2HGDH, LAMA1, LAMA2, LAMA3, LAMB2, LAMB3, LAMC2, LAMP2, LARGE1, LARS1, LARS2, LBR, LCAT, LCK, LDLR, LEP, LGI1, LGI4, LHB, LHCGR, LHFPL5, LHX3, LIG4, LIMS2, LIPA, LIPH, LIPT1, LIPT2, LMAN1, LMBR1, LMNA, LMNB1, LMX1B, LONP1, LOXHD1, LPIN1, LPL, LRAT, LRBA, LRP1, LRP2, LRP5, LRP6, LRPPRC, LRRC56, LRRK2, LRSAM1, LRTOMT, LSS, LTBP2, LYZ, LZTFL1, LZTR1, LZTS1, MAF, MAFB, MAGED2, MAK, MAN2B1, MANBA, MAOA, MAP2K1, MAP2K2, MAP3K1, MAP3K7, MAPK1, MAPK8IP3, MAPKAPK3, MAPRE2, MAPT, MARS1, MARS2, MARVELD2, MASP1, MAT1A, MATR3, MBTPS1, MBTPS2, MC2R, MC4R, MCCC1, MCCC2, MCFD2, MCM3AP, MCM4, MCM9, MCOLN1, MEA1, MECOM, MECP2, MECR, MED12, MED13L, MED17, MED23, MED25, MEF2C, MEFV, MEGF10, MEIS2, MEN1, MERTK, MESP2, MET, MFN2, MFRP, MFSD8, MGAT2, MGME1, MICOS13, MID1, MINPP1, MIP, MITF, MKKS, MKS1, MLC1, MLH1, MLH3, MLYCD, MMAA, MMACHC, MMADHC, MME, MMP13, MMP20, MMUT, MNX1, MOGS, MORC2, MPC1, MPDU1, MPI, MPL, MPLKIP, MPO, MPP4, MPV17, MPZ, MRAS, MRE11, MRPS22, MRPS7, MSH2, MSH3, MSH6, MSL3, MSMO1, MTFMT, MTHFD1, MTHFR, MTHFS, MTM1, MTMR2, MTO1, MTOR, MTPAP, MTR, MTRFR, MTRR, MTTP, MUSK, MUTYH, MVD, MVK, MYBPC1, MYBPC3, MYD88, MYH11, MYH2, MYH3, MYH6, MYH7, MYH7B, MYH9, MYL1, MYL11, MYL2, MYL3, MYLK, MYLK2, MYMK, MYO15A, MYO1E, MYO3A, MYO5B, MYO6, MYO7A, MYOC, MYOCD, MYORG, MYOZ2, MYPN, MYRF, MYSM1, MYT1L, NAA10, NAA15, NADK2, NADSYN1, NAGLU, NAGS, NALCN, NANS, NARS2, NBAS, NBEAL2, NBN, NCAPD2, NCAPD3, NCAPG2, NCR1, NDP, NDRG1, NDUFA1, NDUFA10, NDUFA11, NDUFA13, NDUFAF1, NDUFAF3, NDUFAF4, NDUFAF5, NDUFAF6, NDUFAF7, NDUFAF8, NDUFB10, NDUFB3, NDUFB8, NDUFB9, NDUFS1, NDUFS2, NDUFS7, NDUFS8, NDUFV1, NDUFV2, NEB, NEDD4L, NEFL, NEK1, NEK8, NEK9, NEU1, NEUROD2, NF1, NF2, NFE2L2, NFIA, NFIB, NFIX, NFKB1, NFKB2, NFKBIA, NGLY1, NHEJ1, NHP2, NHS, NIN, NIPA1, NIPA2, NIPAL4, NIPBL, NKAP, NKX2-5, NKX2-6, NLRC4, NLRP1, NLRP3, NMNAT1, NNT, NOD2, NOG, NOTCH1, NOTCH3, NPC1, NPC2, NPHP3, NPHP4, NPHS1, NPHS2, NPR2, NPRL2, NPRL3, NR0B1, NR1H4, NR2E3, NR2F1, NR2F2, NR3C1, NR3C2, NRAS, NRL, NRXN1, NRXN3, NSD1, NT5C3A, NTF4, NTHL1, NTN1, NTRK1, NTRK2, NUBPL, NUP107, NUP133, NUP205, NUP93, NUP98, NYX, OAT, OCA2, OCLN, OCRL, ODAD2, OFD1, OGT, OPA1, OPA3, OPHN1, OPN1LW, OPN1MW, OPTN, ORAI1, ORC1, ORC4, ORC6, OSGEP, OSMR, OTC, OTOA, OTOF, OTOG, OTOGL, OTUD5, OTUD6B, OTULIN, OTX2, OVOL2, P2RY12, P3H1, P4HA2, P4HB, PADI3, PAFAH1B1, PAH, PAK1, PALB2, PALS1, PAM16, PANK2, PANX1, PARD3, PARK7, PARN, PATL2, PAX2, PAX3, PAX6, PAX8, PAX9, PBX1, PC, PCARE, PCBD1, PCCA, PCCB, PCDH15, PCDH19, PCSK9, PCYT1A, PDE10A, PDE2A, PDE3A, PDE4D, PDE6A, PDE6B, PDE6C, PDGFB, PDGFRA, PDGFRB, PDHA1, PDHA2, PDHB, PDHX, PDSS2, PDX1, PDZD7, PER2, PER3, PEX1, PEX10, PEX13, PEX16, PEX19, PEX2, PEX26, PEX5, PEX6, PEX7, PFKM, PFN1, PGAP1, PGAP2, PGAP3, PGK1, PGM1, PGM3, PHACTR1, PHEX, PHF3, PHF6, PHF8, PHGDH, PHIP, PHKA2, PHKB, PHKG2, PHOX2B, PHYH, PIEZO1, PIEZO2, PIGA, PIGC, PIGG, PIGH, PIGK, PIGM, PIGN, PIGO, PIGQ, PIGS, PIGT, PIGV, PIGY, PIK3C2G, PIK3CA, PIK3CD, PIK3R1, PIK3R2, PINK1, PITX2, PKD1, PKD2, PKHD1, PKP2, PLA2G4A, PLA2G6, PLAA, PLCB4, PLCD1, PLCE1, PLD1, PLEKHA5, PLEKHA7, PLEKHG5, PLG, PLOD1, PLOD2, PLOD3, PLP1, PLPBP, PLS1, PLXNA1, PMM2, PMP2, PMP22, PMPCB, PMS2, PNKP, PNP, PNPLA1, PNPLA2, PNPLA6, PNPO, PNPT1, POC1A, POGZ, POLD1, POLG, POLH, POLK, POLR1C, POLR2A, POLR2E, POLR3A, POLR3B, POMGNT1, POMT1, POMT2, POPDC1, POR, PORCN, POU1F1, POU3F3, POU3F4, POU4F3, PPA2, PPARG, PPOX, PPP1CB, PPP2CA, PPP2R3C, PPP3CA, PPT1, PQBP1, PRDM16, PRDM5, PRDM6, PRDM8, PRF1, PRICKLE1, PRKACB, PRKAG2, PRKAR1A, PRKCD, PRKCG, PRKN, PRLR, PRMT7, PRNP, PROC, PROKR2, PROM1, PROP1, PROS1, PRPF3, PRPF31, PRPF8, PRPH2, PRPS1, PRRT2, PRRX1, PRSS1, PRSS56, PRUNE1, PRX, PSAP, PSEN1, PSEN2, PSENEN, PSMB10, PSMC3, PSMD12, PSPH, PTCD3, PTCH1, PTCHD1, PTDSS1, PTEN, PTH, PTH1R, PTHLH, PTPN11, PTPN23, PTPRQ, PTPRT, PTS, PUF60, PURA, PUS3, PXDN, PYCR1, PYCR2, PYGB, PYGL, PYGM, PYROXD1, QARS1, QDPR, RAB18, RAB27A, RAB33B, RAB39B, RAB3GAP1, RAC1, RAC3, RAD21, RAD50, RAD51C, RAD51D, RAD9B, RAF1, RAG1, RAG2, RAI1, RALGAPA1, RANBP2, RAPSN, RARB, RARS1, RARS2, RASA1, RASA3, RASGRP2, RB1, RBBP8, RBCK1, RBM10, RBM20, RBM28, RBM48, RBPJ, RCBTB1, RDH12, RDH5, RECQL4, REEP1, REEP6, RELA, RELN, RELT, REN, RERE, RET, RETREG1, RFT1, RFX5, RFX6, RFXANK, RGS9, RHAG, RHBDF2, RHD, RHEB, RHO, RHOA, RHOBTB2, RICTOR, RIMS1, RIPK1, RIT1, RLBP1, RLIM, RMND1, RNASEH2A, RNASEH2B, RNASET2, RNF113A, RNF213, RNF216, RNF31, ROBO3, ROBO4, ROGDI, ROR2, RORA, RORB, RP2, RPE65, RPGR, RPGRIP1, RPGRIP1L, RPL11, RPL13, RPL18, RPL5, RPS10, RPS19, RPS24, RPS26, RPS28, RPS29, RPS6KA3, RRM2B, RS1, RSPH3, RSPO4, RSRC1, RTEL1, RTN2, RTTN, RUNX1, RUNX2, RYR1, RYR2, S1PR2, SACS, SAG, SALL4, SAMD9, SAMD9L, SAMHD1, SARS1, SARS2, SASH1, SATB2, SBDS, SBF1, SBF2, SCAPER, SCARB2, SCARF2, SCN11A, SCN1A, SCN2A, SCN3A, SCN3B, SCN4A, SCN5A, SCN8A, SCN9A, SCNN1A, SCNN1B, SCO2, SCYL1, SDCCAG8, SDHA, SDHB, SDHC, SDHD, SDR9C7, SEC23A, SEC23B, SEC61A1, SEC63, SELENON, SEPSECS, SERAC1, SERPINA1, SERPINA3, SERPINB8, SERPINC1, SERPINE1, SERPING1, SERPINH1, SERPINI1, SETBP1, SETD1A, SETD1B, SETD2, SETD5, SETX, SF3B1, SF3B2, SF3B4, SFTPA2, SFTPC, SGCA, SGCB, SGCD, SGCE, SGCG, SGK1, SGO1, SGSH, SH2B1, SH2D1A, SH3TC2, SHANK3, SHH, SHMT2, SHOC2, SHOX, SI, SIL1, SIM1, SIN3A, SIX1, SIX3, SIX6, SKI, SKIC2, SLC10A7, SLC12A1, SLC12A3, SLC12A5, SLC13A3, SLC13A5, SLC14A1, SLC16A1, SLC16A2, SLC17A5, SLC19A1, SLC19A3, SLC1A4, SLC20A2, SLC22A5, SLC24A1, SLC24A5, SLC25A11, SLC25A12, SLC25A15, SLC25A20, SLC25A21, SLC25A42, SLC25A46, SLC26A2, SLC26A3, SLC26A4, SLC27A4, SLC29A3, SLC2A1, SLC2A2, SLC30A10, SLC30A2, SLC32A1, SLC34A1, SLC34A3, SLC35A2, SLC35A3, SLC35D1, SLC37A4, SLC38A8, SLC3A1, SLC40A1, SLC44A4, SLC4A1, SLC4A11, SLC52A2, SLC52A3, SLC5A1, SLC5A5, SLC5A7, SLC6A1, SLC6A5, SLC6A8, SLC6A9, SLC7A6OS, SLC7A7, SLC7A8, SLC7A9, SLFN11, SLURP1, SLX4, SMAD3, SMAD4, SMAD9, SMARCA2, SMARCA4, SMARCAD1, SMARCAL1, SMARCB1, SMARCC2, SMARCD1, SMARCE1, SMC1A, SMC3, SMCHD1, SMN1, SMO, SMOC1, SMPD1, SMPD4, SMS, SNAP29, SNRNP200, SNRPA, SNRPE, SOCS1, SOD1, SOS1, SOS2, SOX10, SOX11, SOX2, SOX5, SOX6, SOX9, SPAST, SPATA7, SPECC1L, SPEF2, SPG11, SPG7, SPINK1, SPINK5, SPINT2, SPOP, SPR, SPRED1, SPRTN, SPTA1, SPTAN1, SPTB, SPTBN2, SQSTM1, SRD5A2, SREBF1, SRP54, SRY, ST3GAL5, STAG1, STAG2, STAMBP, STAP1, STAR, STAT1, STAT3, STAT5B, STIM1, STK11, STRA6, STS, STT3A, STUB1, STX11, STX1B, STXBP1, STXBP2, SUCLG1, SUFU, SUMF1, SURF1, SUZ12, SYCE1, SYCP3, SYNE1, SYNGAP1, SYNJ1, SYT1, SYT14, SZT2, TAC3, TACO1, TACR3, TACSTD2, TAF1, TAF2, TAF6, TALDO1, TANGO2, TARDBP, TARS1, TARS2, TAT, TBC1D24, TBC1D8B, TBCD, TBCK, TBK1, TBL1XR1, TBR1, TBX1, TBX18, TBX22, TBX5, TBXA2R, TBXAS1, TBXT, TCAP, TCF4, TCIRG1, TCOF1, TCTN1, TCTN2, TDP1, TEAD1, TECRL, TECTA, TEK, TENT5A, TERT, TEX11, TF, TFAP2A, TFE3, TG, TGDS, TGFB1, TGFB2, TGFB3, TGFBI, TGFBR1, TGFBR2, TGIF1, TGM1, TGM5, TGM6, TH, THAP1, THG1L, THOC2, THRA, THRB, TIMM8A, TIMP3, TINF2, TJP2, TK2, TLK2, TLL1, TMC1, TMC6, TMEM107, TMEM126A, TMEM127, TMEM138, TMEM216, TMEM231, TMEM237, TMEM67, TMEM70, TMEM87B, TMPRSS3, TNC, TNFAIP3, TNFRSF11A, TNFRSF11B, TNFRSF1A, TNNC1, TNNI3, TNNI3K, TNNT1, TNNT2, TNRC6B, TOE1, TOGARAM1, TOP3A, TP53, TP63, TPD52, TPI1, TPK1, TPM1, TPM2, TPM3, TPO, TPP1, TPRKB, TRAF7, TRAPPC11, TRAPPC2, TRAPPC4, TRAPPC9, TRDN, TREM2, TREX1, TRHR, TRIM14, TRIM37, TRIO, TRIOBP, TRIP11, TRIP12, TRIP13, TRMT1, TRMT10C, TRMT5, TRMU, TRNT1, TRPA1, TRPC6, TRPM1, TRPM4, TRPM6, TRPS1, TRPV4, TRPV6, TRRAP, TSC1, TSC2, TSEN15, TSEN2, TSEN54, TSHR, TSPAN1, TSPAN12, TSR2, TTC19, TTC21A, TTC21B, TTC7A, TTC8, TTN, TTPA, TTR, TUBA1A, TUBB, TUBB2A, TUBB2B, TUBB3, TUBB4A, TUBB6, TUBB8, TUBG1, TUBGCP2, TUBGCP6, TUFM, TULP1, TWIST1, TWNK, TXNL4A, TYK2, TYMP, TYR, TYRP1, U2AF1, UBA1, UBA2, UBA5, UBE2A, UBE3A, UBE3B, UBIAD1, UBQLN2, UBR4, UBR7, UCHL1, UFSP2, UGDH, UGP2, ULK2, UMOD, UNC13D, UNC45B, UNC80, UNG, UPB1, UPF1, UQCRC2, UROC1, UROD, UROS, USB1, USH1C, USH2A, USP27X, USP45, USP53, USP8, USP9X, UTP14C, UVSSA, VAC14, VAMP2, VARS1, VARS2, VCP, VHL, VIM, VIPAS39, VKORC1, VLDLR, VMA21, VMA22, VPS13B, VPS13D, VPS33B, VPS35, VPS53, VRK1, VRK2, VWA8, VWF, WARS1, WARS2, WAS, WASHC4, WASHC5, WDFY3, WDPCP, WDR19, WDR26, WDR35, WDR36, WDR45, WDR62, WDR73, WDR93, WFS1, WNT1, WNT10A, WNT3, WNT4, WNT5A, WRN, WT1, WWOX, WWP2, XIAP, XK, XPC, XPR1, XRCC2, XRCC4, YARS1, YARS2, YY1, ZBTB16, ZBTB18, ZBTB20, ZC4H2, ZDHHC9, ZEB2, ZFC3H1, ZFP30, ZFPM2, ZFYVE26, ZIC1, ZIC3, ZMIZ1, ZMPSTE24, ZMYND10, ZNF335, ZNF408, ZNF644, ZNF711, ZP1, ZP2, ZSWIM6
